Paper: PMC11041705
Gene lists read by software from the paper's tables and supplementary files (Rummagene). Names were converted to human gene symbols, whatever the organism studied; row order is not kept.

Column: 44161_2023_214_MOESM3_ESM.xlsx-Human_iPSC-CMs-Supplementary_Table_1_RNAseq_results
Genes (907): AAMP, ABCA2, ABCA7, ABCC4, ABCC5, ABCD1, ABLIM1, ACACB, ACLY, ACTN1, ACYP2, ADAM11, ADAM19, ADAMTS7, ADAMTSL3, ADAMTSL4, ADGRA2, ADGRG6, ADM, AEBP1, AFDN, AFF4, AGRN, AHDC1, AHNAK2, AHSA1, AJM1, AK1, AKIP1, ALPK2, ALPK3, ANKIB1, ANKRD1, ANKRD11, ANKRD17, ANKRD50, ANKRD52, ANKS1A, ANO8, ANP32A, ANP32B, ANXA1, ANXA2, AOPEP, AP2S1, APOE, ARAP1, ARHGAP23, ARHGAP32, ARHGAP35, ARHGEF11, ARHGEF12, ARHGEF17, ARID1A, ARL6IP5, ARLN, ARPC2, ARPC3, ARPC5L, ASNS, ASXL1, ATF7, ATG2A, ATN1, ATP11A, ATP13A1, ATP2B4, ATP5F1C, ATP5F1E, ATP5IF1, ATP5MC1, ATP5MC2, ATP5MC3, ATP5ME, ATP5MG, ATP5MJ, ATP5MK, ATP5PB, ATP5PD, ATP5PO, ATP6V0E1, ATP6V1E1, ATP6V1G1, ATP9A, ATXN2, ATXN2L, AURKAIP1, AUTS2, BAD, BAG6, BANF1, BAX, BCCIP, BCL9L, BEX1, BEX3, BIN1, BIRC6, BLOC1S2, BLTP1, BMP1, BPTF, BRD4, BRIX1, BRK1, BTF3, BTG3, BUD23, C12orf57, C18orf21, C19orf53, C1GALT1C1, C1orf52, CABIN1, CABLES2, CACNA1C, CACYBP, CALM2, CAMSAP1, CAMTA1, CARM1, CASZ1, CAVIN3, CC2D1A, CCDC34, CCDC85B, CCDC85C, CCDC97, CD63, CD99, CDC42BPA, CDK12, CDK2AP1, CELSR1, CELSR2, CENPF, CEP170B, CEP350, CERS6, CETN2, CFDP1, CFL1, CHD6, CHERP, CHMP2A, CHMP6, CIAO2A, CIAPIN1, CIC, CIRBP, CISD1, CLEC16A, CLIP3, CLNS1A, CLSTN2, CLTB, CMC2, CMYA5, CNBP, CNN3, CNOT1, CNPY2, CNTNAP1, COA3, COA4, COL12A1, COL16A1, COL18A1, COL22A1, COL2A1, COL4A1, COL4A2, COL4A4, COL5A1, COL6A1, COL7A1, COLQ, COMMD1, COMMD6, COMMD8, COPS9, COX14, COX17, COX4I1, COX5B, COX6A1, COX6B1, COX6C, COX7A2, COX7A2L, COX7B, COX7C, COXFA4, CPD, CPEB4, CPLANE1, CPNE5, CPSF1, CREM, CRIP1, CRY2, CRYAB, CSRP2, CSRP3, CUTA, CUX2, CWC15, CWC27, CYCS, DAB2IP, DAGLA, DBI, DCTN3, DCTN6, DCUN1D5, DDAH2, DDIT4, DENND4B, DHX34, DIAPH1, DLG4, DLG5, DLGAP4, DMAC1, DMD, DNAJB1, DNAJC7, DNAJC8, DNMT3A, DNPH1, DOCK9, DOP1A, DOT1L, DPY30, DRAP1, DSTN, DTX4, DYNC1H1, DYNLL1, DYNLT1, DYNLT3, EBNA1BP2, EDF1, EEF1B2, EGR1, EID1, EIF2B3, EIF2S2, EIF3K, EIF4G3, EIF5B, ELOC, EMC2, EMC7, EMILIN2, ENY2, EPG5, EXOSC7, FAM168A, FAM174A, FAM204A, FAM32A, FAM50A, FASN, FAU, FBLN2, FBRS, FBXL18, FBXO11, FH, FITM1, FLNA, FLNB, FLNC, FLOT1, FLRT2, FN1, FRA10AC1, FRAS1, FREM2, FRYL, FST, FTL, FUNDC1, FUNDC2, FYCO1, GAA, GADD45A, GADD45B, GADD45G, GBF1, GCN1, GGT7, GHITM, GIGYF1, GLIS2, GLRX3, GMNN, GNPTG, GOLGA3, GOLGB1, GPATCH2L, GPX1, GREB1, GSTO1, GSTP1, GTF3C1, GTPBP1, H2AZ1, HAUS1, HAX1, HCFC1, HCN4, HDAC2, HECTD4, HEG1, HEPH, HERC1, HERC2, HIGD1A, HIKESHI, HIPK1, HIVEP1, HMCES, HMGB1, HMGN3, HNRNPA1, HOPX, HPF1, HSPA1A, HSPA1B, HSPB3, HSPG2, ICE1, ID4, IFI44L, IGF2, IGF2R, IGFBP5, IGSF9, IGSF9B, IK, ILDR2, INF2, INPPL1, INTS1, IQGAP1, IQSEC1, ISCU, ITGA11, ITGA5, ITGA6, ITGA9, JAGN1, JRK, JUNB, KCNH2, KDM1B, KDM5A, KDM5C, KDM6B, KHSRP, KIAA1217, KIAA1671, KIF26B, KIRREL1, KLHL38, KMT2B, LAGE3, LAMA2, LAMA5, LAMB2, LAMC1, LAPTM4A, LARP1, LDB3, LDHB, LDLR, LENG8, LGALS3BP, LIMA1, LLPH, LMO4, LMTK2, LOXL2, LRBA, LRP1, LRP4, LSM1, LSM4, LTAP1, LTBP3, LTN1, LYRM1, MADD, MAGEF1, MAGEH1, MAMDC4, MAML1, MAN2A2, MAP1S, MAPK8IP3, MAPKAPK5, MARK1, MAST4, MAU2, MBD6, MCTS1, MDC1, MEA1, MED12, MED15, MED6, MEGF6, MEGF8, METTL21A, MEX3A, MGA, MGAT5, MGRN1, MGST2, MGST3, MICAL2, MICAL3, MIEN1, MLLT11, MLLT6, MMADHC, MORF4L1, MPC2, MROH1, MRPL12, MRPL14, MRPL16, MRPL17, MRPL20, MRPL33, MRPL47, MRPL51, MRPL52, MRPL58, MRPS17, MRPS21, MRPS23, MRPS26, MRPS28, MRPS34, MSX2, MT-ND3, MTCL1, MTFMT, MTX2, MYL12A, MYL12B, MYO18A, MYO18B, MYO5A, MYO9B, MYRF, MZT2B, NAA20, NAP1L1, NAV1, NAV2, NBDY, NBEAL2, NCOR2, NDE1, NDST1, NDUFA1, NDUFA11, NDUFA12, NDUFA13, NDUFA3, NDUFA8, NDUFAB1, NDUFAF4, NDUFAF8, NDUFB1, NDUFB11, NDUFB2, NDUFB3, NDUFB5, NDUFB6, NDUFB7, NDUFB8, NDUFB9, NDUFC1, NDUFC2, NDUFS3, NDUFS4, NDUFS5, NDUFS6, NDUFV2, NEU3, NFATC2, NGDN, NHP2, NID1, NID2, NINL, NISCH, NLGN2, NOMO1, NOMO2, NOSIP, NOTCH1, NOTCH2, NPC2, NPM1, NPPB, NPTXR, NR1D1, NR2C2, NRP2, NSD1, NUMA1, NUP188, NUP50, NYNRIN, OAZ1, OBSCN, OCIAD1, OST4, OSTC, PAIP2, PALLD, PAN3, PARK7, PATL1, PCDHGB4, PCDHGB6, PCNX3, PDCD5, PDCL3, PDHB, PDLIM1, PDPK1, PDZD2, PEG10, PER1, PFDN2, PFDN4, PFDN5, PFN1, PFN2, PHLDA3, PHLDB1, PI4KA, PIEZO1, PIK3R2, PIP5K1C, PITPNM2, PITPNM3, PKD1, PLEC, PLEKHA6, PLEKHA7, PLEKHG2, PLEKHG5, PLEKHJ1, PLK2, PLXNA1, PLXNA3, PLXNB1, PLXNB2, PLXND1, PMM1, PMP22, PMVK, POLD4, POLE, POLR2A, POLR2F, POLR2G, POLR2J, POLR2L, POLR3GL, POM121, POM121C, POMP, POPDC3, PPIA, PPIC, PPIH, PPP1R13B, PPP1R13L, PRDM11, PRDM16, PRDX5, PRKDC, PRPF8, PRR12, PRR14L, PRR36, PRRC2A, PRRC2B, PSENEN, PSMA1, PSMA2, PSMA3, PSMA5, PSMA7, PSMB1, PSMB3, PSMB4, PSMB5, PSMD4, PSME4, PTGR1, PTK7, PTMA, PTMS, PTPN23, PTPRD, PTPRF, PTPRS, PXDN, RAB13, RAB9A, RABAC1, RAMP1, RAN, RANBP10, RAPGEF1, RBM20, RBM33, RBPMS, RELA, RERE, RESF1, RETREG1, RFXANK, RND3, RNF181, RNF20, RNF207, RNF213, RNF5, RNF7, RPAIN, RPAP1, RPL10A, RPL11, RPL12, RPL13, RPL14, RPL18, RPL19, RPL21, RPL23, RPL23A, RPL24, RPL26, RPL26L1, RPL27, RPL27A, RPL30, RPL31, RPL32, RPL34, RPL35, RPL35A, RPL36, RPL36AL, RPL37, RPL37A, RPL38, RPL4, RPL41, RPL5, RPL6, RPL7, RPL7A, RPL8, RPL9, RPLP1, RPLP2, RPS12, RPS13, RPS14, RPS15A, RPS16, RPS17, RPS18, RPS19, RPS20, RPS21, RPS24, RPS25, RPS26, RPS27, RPS27L, RPS28, RPS29, RPS3, RPS3A, RPS6, RPS7, RPS8, RPS9, RPSA, RRBP1, RSL24D1, RTRAF, RWDD1, S100A13, S100A4, S100A6, SAP18, SARNP, SBNO2, SCAF1, SCAND1, SCN5A, SDC3, SDHB, SEC11A, SEC11C, SEC61G, SELENOH, SELENON, SELENOW, SEMA6C, SERF2, SERPINB6, SET, SETD1B, SETD7, SETX, SF3B6, SH3PXD2A, SH3RF3, SHC1, SHFL, SHROOM2, SHROOM3, SIDT2, SIPA1L1, SKP1, SLC12A7, SLC22A23, SLC25A23, SLC25A3, SLC25A4, SLC6A8, SLC9A1, SLIRP, SLIT3, SMARCA4, SMG1, SMPX, SNAPC4, SNCA, SNRNP200, SNRNP25, SNRPD2, SOD1, SORBS2, SPAG7, SPEG, SPEN, SPTAN1, SRC, SRCAP, SRP19, SRRM2, SRSF2, SSB, SSBP1, SSH1, ST3GAL1, STK35, STMN1, STMP1, STXBP1, SUB1, SUGP2, SUMO1, SUMO2, SVIL, SYNGAP1, SYVN1, SZT2, TACC2, TAGLN, TAPBP, TBC1D16, TBC1D9B, TBCA, TBX15, TCEAL4, TCEAL9, TEAD1, TECPR2, TEP1, TGFBRAP1, TIMCC, TIMM50, TIMM8B, TIMP2, TLN1, TM2D1, TMCO1, TMED9, TMEM132A, TMEM141, TMEM160, TMEM50A, TMEM94, TMEM98, TMSB4X, TNC, TNFRSF12A, TNFRSF25, TNK2, TNKS, TNNC1, TNNI3, TNNT1, TNNT2, TNRC18, TNS1, TOM1L2, TOMM22, TOMM34, TOMM5, TOMM7, TOR1A, TP53INP2, TPCN1, TPM1, TPM2, TPP1, TPT1, TRAPPC1, TRIAP1, TRIO, TRIR, TRMT112, TRRAP, TRUB2, TSC2, TSPAN13, TSTD1, TTYH3, TUBGCP6, TUFM, TXN, TXNDC12, TXNDC9, TYK2, UBA3, UBA52, UBL5, UBN1, UBR4, UBXN1, UFSP2, UGP2, UPF3B, UQCR11, UQCRB, UQCRFS1, UQCRH, UQCRQ, USE1, USP24, VAPA, VASH1, VBP1, VCAN, VPS13D, VPS25, WDFY3, WDR6, WDR74, WDR81, WDR83OS, WDR90, WDTC1, WNK2, XIRP1, XRCC4, YWHAE, ZBTB7A, ZCRB1, ZFHX2, ZFP36L1, ZMAT2, ZMIZ1, ZMIZ2, ZMYM3, ZNF213, ZNF275, ZNF318, ZNF335, ZNF407, ZNF579, ZNF592, ZNF628, ZNF646, ZNF687, ZNF714, ZPR1, ZSCAN12, ZSWIM8

Column: 44161_2023_214_MOESM3_ESM.xlsx-Human_Patient_Samples-Unnamed_6
Genes (1489): AADAT, AARS2, AASS, ABAT, ABCB10, ABCB6, ABCB7, ABCB8, ABCC8, ABCD1, ABCD3, ABCE1, ABCG1, ABCG2, ABHD10, ABHD11, ABHD4, ABHD5, ABHD6, ABHD8, ABL1, ACAA2, ACACB, ACAD10, ACAD11, ACAD8, ACAD9, ACADL, ACADM, ACADS, ACADSB, ACADVL, ACAT1, ACAT2, ACBD3, ACO1, ACO2, ACOT11, ACOT13, ACOT2, ACOT7, ACOT9, ACP6, ACSBG2, ACSF2, ACSF3, ACSL1, ACSL3, ACSL4, ACSL5, ACSL6, ACSM1, ACSM2A, ACSM2B, ACSM3, ACSM4, ACSM5, ACSS1, ACSS2, ACSS3, ADAM28, ADAP2, ADCK1, ADCY10, ADH5, ADHFE1, AFG2A, AFG3L2, AGK, AGMAT, AGPAT4, AGPAT5, AGPS, AGTPBP1, AGXT, AGXT2, AIFM1, AIFM2, AIFM3, AIM2, AK2, AK3, AK4, AK9, AKAP1, AKAP10, AKAP8, AKR1B10, AKR1B15, AKT1, ALAS1, ALAS2, ALDH18A1, ALDH1B1, ALDH1L2, ALDH2, ALDH4A1, ALDH5A1, ALDH6A1, ALDH7A1, ALKBH1, ALKBH3, ALKBH7, ALPL, AMACR, AMBRA1, AMMECR1, AMT, ANK2, ANKRD37, ANXA1, ANXA6, AP3B1, APEX1, APEX2, APH1A, APOO, APOOL, AQP8, ARAF, ARG1, ARG2, ARGLU1, ARHGAP11B, ARID4B, ARL2, ARL2BP, ARMC1, ARMC10, ARMCX1, ARMCX2, ARMCX3, ARMCX6, ARMS2, ARSB, ASAH2, ASB9, ASPNAT, ASS1, ATAD1, ATAD3A, ATAD3B, ATAD3C, ATCAY, ATF2, ATG13, ATG4D, ATP2A1, ATP7B, ATPAF1, ATPAF2, ATXN3, ATXN3L, AUH, AURKAIP1, BAD, BAG5, BAK1, BAX, BBC3, BBOX1, BCAP31, BCAT1, BCAT2, BCKDHA, BCKDHB, BCKDK, BCL2, BCL2A1, BCL2L1, BCL2L10, BCL2L11, BCL2L13, BCL2L2, BCO2, BCS1L, BDH1, BDNF, BECN1, BID, BIK, BLID, BLOC1S1, BLOC1S2, BMF, BNIP1, BNIP3, BNIP3L, BOK, BOLA1, BOLA3, BPHL, BRD8, BRI3BP, BRINP3, BSG, BTD, C10orf67, C14orf119, C15orf62, C19orf12, C1QBP, C2orf69, CA5A, CA5B, CABS1, CALM1, CALM3, CAMK2A, CAPN1, CAPN10, CAPN2, CAPRIN2, CARS2, CASP1, CASP14, CASP2, CASP4, CASP8, CASP8AP2, CASP9, CASQ1, CAT, CBR4, CCAR2, CCDC51, CCDC90B, CCM2, CCNB1, CCR7, CDC25C, CDK1, CDK5RAP1, CDS2, CEND1, CEP89, CHCHD1, CHCHD10, CHCHD2, CHCHD3, CHCHD4, CHCHD5, CHCHD6, CHCHD7, CHDH, CHPF, CIAPIN1, CIDEA, CISD1, CISD2, CISD3, CKB, CKMT1A, CKMT2, CLIC1, CLIC4, CLN8, CLPB, CLPP, CLPX, CLU, CLYBL, CMC1, CMC2, CMC4, CMPK2, CNP, CNR1, COA1, COA3, COA4, COA5, COA6, COASY, COQ10A, COQ10B, COQ2, COQ3, COQ4, COQ5, COQ6, COQ7, COQ9, COX10, COX11, COX14, COX15, COX16, COX17, COX18, COX19, COX20, COX4I1, COX4I2, COX5A, COX5B, COX6A1, COX6A2, COX6B1, COX6B2, COX6C, COX7A1, COX7A2, COX7A2L, COX7B, COX7B2, COX7C, COX8A, COX8C, COXFA4, COXFA4L2, CPNE3, CPOX, CPS1, CPT1A, CPT1B, CPT1C, CPT2, CRAT, CREB1, CREB3L4, CREBZF, CRLS1, CRY1, CRY2, CRYAB, CS, CWC15, CYB5A, CYB5B, CYB5R1, CYB5R3, CYC1, CYCS, CYP11A1, CYP11B1, CYP11B2, CYP1A1, CYP1B1, CYP24A1, CYP27A1, CYP27B1, CYP27C1, CYP2D6, CYP2E1, CYP2U1, D2HGDH, DAO, DAOA, DAP3, DARS2, DBT, DCAF8, DCK, DCPS, DCTPP1, DDAH2, DDIT4, DDX1, DDX21, DDX28, DDX6, DECR1, DEGS1, DGAT2, DGUOK, DHFR, DHODH, DHRS13, DHRS2, DHRS4, DHTKD1, DHX30, DHX32, DHX36, DIABLO, DIMT1, DIP2A, DISC1, DLAT, DLD, DLGAP5, DLST, DMGDH, DMPK, DNA2, DNAJA1, DNAJA3, DNAJC11, DNAJC15, DNAJC19, DNAJC30, DNAJC5, DND1, DNLZ, DNM1L, DOK7, DTYMK, DUSP18, DUSP21, DUT, DYNLL1, DYNLT1, EARS2, ECH1, ECHDC2, ECHDC3, ECHS1, ECI1, ECI2, ECSIT, EFHD1, ELAC2, ELK1, ELK3, ENDOG, ENOSF1, ENY2, EPHA4, ERAL1, ERBB4, ERCC6L2, ERN1, ESR2, ETFA, ETFB, ETFDH, ETHE1, ETNPPL, EXD2, EXOG, EYA2, FADS1, FAHD1, FAM110B, FAM124B, FAM162A, FANCG, FARS2, FASTK, FASTKD1, FASTKD2, FASTKD3, FASTKD4, FASTKD5, FATE1, FBXL4, FBXO7, FBXW7, FDX1, FDXR, FECH, FEM1A, FEN1, FEZ1, FGR, FH, FHIT, FIBP, FIS1, FKBP10, FKBP4, FKBP8, FLAD1, FLVCR1, FOXK2, FOXO1, FOXO3, FOXRED1, FPGS, FTMT, FUNDC1, FUNDC2, FXN, FYN, FZD9, G0S2, GABARAPL1, GADD45GIP1, GATC, GATM, GBF1, GCAT, GCDH, GCK, GCKR, GCLC, GCSH, GDAP1, GFER, GFM1, GFM2, GHITM, GHR, GIMAP8, GIT1, GJA1, GK, GK2, GK3, GK5, GLDC, GLOD4, GLRX2, GLRX5, GLS, GLS2, GLUD1, GLUD2, GLUL, GLYAT, GLYATL1, GLYATL2, GLYATL3, GLYCTK, GNPAT, GNRH1, GOLPH3, GOT2, GPAA1, GPAM, GPAT2, GPD2, GPER1, GPN1, GPS2, GPT2, GPX1, GPX4, GRAMD4, GRPEL1, GRPEL2, GRSF1, GSK3A, GSK3B, GSR, GSTK1, GSTP1, GSTZ1, GTF3C4, GTPBP10, GTPBP3, GTPBP8, GUF1, GZMB, H6PD, HADH, HADHA, HADHB, HAGH, HAP1, HARS2, HAT1, HAUS3, HAX1, HCCS, HCLS1, HEATR1, HEBP2, HEMK1, HIBADH, HIBCH, HIF3A, HIGD1A, HIGD1B, HIGD1C, HIGD2A, HIGD2B, HINT2, HIP1R, HIVEP1, HJURP, HK1, HK2, HK3, HKDC1, HLCS, HMGCL, HMGCS2, HMGN5, HMOX1, HOGA1, HPDL, HRK, HS1BP3, HSCB, HSD17B10, HSD17B8, HSD3B1, HSD3B2, HSDL1, HSDL2, HSP90AA1, HSP90AB1, HSPA13, HSPA1A, HSPA1B, HSPA4, HSPA5, HSPA9, HSPD1, HSPE1, HTRA2, HYKK, IARS2, IBA57, IDE, IDH1, IDH2, IDH3A, IDH3B, IDH3G, IFI27, IFI27L1, IFI27L2, IFI6, IFIH1, IFIT3, IKBKE, ILF3, IMMP1L, IMMP2L, IMMT, IREB2, IRF3, IRGM, ISCA1, ISCA2, ISCU, IVD, JARID2, JTB, KANK2, KCNJ11, KCNJ8, KGD4, KHDC3L, KIF1B, KLC2, KLK6, KMO, KRAS, KYNU, L2HGDH, LACTB, LACTB2, LARS2, LDHAL6B, LDHB, LDHD, LETM1, LETM2, LETMD1, LGALS12, LGALS3, LIAS, LIG1, LIG3, LIPF, LIPT1, LIPT2, LONP1, LPIN1, LRPPRC, LRRC10, LRRC59, LRRK1, LRRK2, LTAP1, LYN, LYRM4, LYRM7, MACC1, MAFF, MALSU1, MAOA, MAOB, MAP1LC3B, MAP2K1, MAP2K2, MAPK1, MAPK10, MAPK12, MAPK14, MAPK3, MAPK8, MAPK8IP1, MAPK9, MAPT, MARK2, MARS2, MAVS, MCAT, MCCC1, MCCC2, MCCD1, MCEE, MCL1, MCU, MCUR1, MDH2, ME1, ME2, ME3, MECR, METAP1D, METTL15, METTL17, METTL4, METTL9, MFF, MFN1, MFN2, MGARP, MGME1, MGST1, MICU1, MICU2, MICU3, MIEF1, MIEF2, MIMS1, MIMS2, MIPEP, MLXIP, MLYCD, MMAA, MMAB, MMADHC, MMP2, MOAP1, MPC1, MPC1L, MPC2, MPG, MPST, MPV17, MPV17L, MPV17L2, MRM1, MRPL1, MRPL10, MRPL11, MRPL12, MRPL13, MRPL14, MRPL15, MRPL16, MRPL17, MRPL18, MRPL19, MRPL2, MRPL20, MRPL21, MRPL22, MRPL23, MRPL24, MRPL27, MRPL28, MRPL3, MRPL30, MRPL32, MRPL33, MRPL34, MRPL35, MRPL36, MRPL37, MRPL38, MRPL39, MRPL4, MRPL40, MRPL41, MRPL42, MRPL43, MRPL44, MRPL45, MRPL46, MRPL47, MRPL48, MRPL49, MRPL50, MRPL51, MRPL52, MRPL53, MRPL54, MRPL55, MRPL9, MRPS10, MRPS11, MRPS12, MRPS14, MRPS15, MRPS16, MRPS17, MRPS18A, MRPS18B, MRPS18C, MRPS2, MRPS21, MRPS22, MRPS23, MRPS24, MRPS25, MRPS26, MRPS27, MRPS28, MRPS30, MRPS31, MRPS33, MRPS34, MRPS35, MRPS5, MRPS6, MRPS7, MRPS9, MRRF, MRS2, MSRA, MSRB2, MSRB3, MSTO1, MT-ATP6, MT-ATP8, MT-CO1, MT-CO2, MT-CO3, MT-CYB, MT-ND1, MT-ND2, MT-ND3, MT-ND4, MT-ND4L, MT-ND5, MT-ND6, MT3, MTCH1, MTCH2, MTFMT, MTFP1, MTFR1, MTFR1L, MTFR2, MTG1, MTG2, MTHFD1, MTHFD1L, MTHFD2, MTHFD2L, MTHFS, MTIF2, MTIF3, MTO1, MTOR, MTPAP, MTRF1, MTRF1L, MTUS1, MTX1, MTX2, MTX3, MUL1, MUTYH, MXD1, MYCBP, MYL10, MYO19, MYOC, MYOM2, NACC2, NADK2, NAGS, NAIF1, NAPG, NARS2, NBR1, NCBP1, NCSTN, NDFIP2, NDRG4, NDUFA1, NDUFA10, NDUFA11, NDUFA12, NDUFA13, NDUFA2, NDUFA3, NDUFA5, NDUFA6, NDUFA7, NDUFA8, NDUFA9, NDUFAB1, NDUFAF1, NDUFAF2, NDUFAF3, NDUFAF4, NDUFAF5, NDUFAF6, NDUFAF7, NDUFB1, NDUFB10, NDUFB11, NDUFB2, NDUFB3, NDUFB4, NDUFB5, NDUFB6, NDUFB7, NDUFB8, NDUFB9, NDUFC1, NDUFC2, NDUFC2-KCTD14, NDUFS1, NDUFS2, NDUFS3, NDUFS4, NDUFS5, NDUFS6, NDUFS7, NDUFS8, NDUFV1, NDUFV2, NDUFV3, NENF, NEU4, NFKB1, NFS1, NFU1, NGB, NGDN, NGRN, NIF3L1, NIPSNAP1, NIPSNAP3A, NIPSNAP3B, NIT1, NLN, NLRP5, NLRX1, NME1, NME2, NME4, NME6, NMNAT3, NMT1, NNT, NOA1, NOC3L, NOD2, NOL3, NOL6, NOL7, NOS1, NOS1AP, NOX4, NR3C1, NR4A1, NRGN, NRP1, NSUN2, NSUN3, NSUN4, NT5M, NTHL1, NTSR1, NUBPL, NUDT1, NUDT13, NUDT2, NUDT6, NUDT8, NUDT9, OAS1, OAT, OGDH, OGDHL, OGG1, OGT, OLFM4, OMA1, OPA1, OPA3, OSGEPL1, OTC, OXA1L, OXCT1, OXCT2, OXR1, OXSM, P2RY1, P2RY12, P4HA1, PABPC5, PACS2, PAGE4, PAM16, PANK2, PARG, PARK7, PARL, PARP1, PARP9, PARS2, PC, PCCA, PCCB, PCF11, PCK1, PCK2, PDE12, PDE2A, PDF, PDHA1, PDHA2, PDHB, PDHX, PDK1, PDK2, PDK3, PDK4, PDP1, PDP2, PDPN, PDPR, PDSS1, PDSS2, PDZD8, PECR, PEMT, PERP, PET100, PET117, PEX11B, PFDN2, PFDN4, PGAM5, PGR, PGRMC1, PGS1, PHB1, PHB2, PHYH, PHYKPL, PI4K2A, PI4KB, PIF1, PIN1, PIN4, PINK1, PINX1, PISD, PITRM1, PKM, PLA2G2A, PLA2G4A, PLA2G4B, PLA2G4C, PLA2G4F, PLA2G6, PLD6, PLEC, PLEKHN1, PLIN5, PLN, PMAIP1, PMPCA, PMPCB, PNKD, PNKP, PNPLA4, PNPLA8, PNPT1, POLDIP2, POLG, POLG2, POLRMT, PON2, POR, POU5F1, POU5F1B, PPA2, PPARGC1A, PPARGC1B, PPIF, PPM1E, PPM1K, PPOX, PPP1CC, PPP1R15A, PPP2CA, PPP2R1A, PPP2R2B, PPP3CA, PPP6C, PPTC7, PRDX3, PRDX5, PRDX6, PRELID1, PRELID2, PRICKLE3, PRIMPOL, PRKACA, PRKCA, PRKCD, PRKCE, PRODH, PRODH2, PSEN1, PSEN2, PSMB4, PTCD1, PTCD2, PTCD3, PTEN, PTGES2, PTPMT1, PTPN1, PTPN11, PTRH2, PTS, PUS1, PUS10, PUSL1, PXMP2, PYCARD, PYCR1, PYCR2, PYROXD2, PYURF, QRSL1, QTRT1, RAB11FIP3, RAB11FIP5, RAB32, RAB38, RAB40AL, RAC2, RAD51, RAD51C, RAF1, RALA, RALBP1, RANBP2, RAP1GDS1, RARS2, RBFA, RDH13, REEP1, REXO2, RFK, RGS2, RHBDD1, RHOD, RHOT1, RHOT2, RIPK1, RMDN2, RMDN3, RMND1, RNASEL, RNASET2, RNF144B, RNF185, RNF5, ROMO1, RPS27A, RPS3, RPS6KA6, RPS6KB1, RPUSD3, RPUSD4, RRM2B, RSAD1, RSAD2, RTN4IP1, RUMY1, RXRA, S100A1, S1PR4, SACS, SAMM50, SARDH, SARM1, SARS2, SCCPDH, SCO1, SCO2, SCP2, SDHA, SDHAF1, SDHAF2, SDHB, SDHC, SDHD, SDS, SECISBP2, SERAC1, SESN2, SFXN1, SFXN2, SFXN3, SFXN4, SFXN5, SGK1, SH3BP5, SH3GLB1, SHC1, SHMT2, SIAH3, SIRT1, SIRT3, SIRT4, SIRT5, SLC11A2, SLC22A4, SLC25A1, SLC25A10, SLC25A11, SLC25A12, SLC25A13, SLC25A14, SLC25A15, SLC25A16, SLC25A18, SLC25A19, SLC25A2, SLC25A20, SLC25A21, SLC25A22, SLC25A23, SLC25A24, SLC25A25, SLC25A26, SLC25A27, SLC25A28, SLC25A29, SLC25A3, SLC25A30, SLC25A31, SLC25A32, SLC25A33, SLC25A34, SLC25A35, SLC25A36, SLC25A37, SLC25A38, SLC25A39, SLC25A4, SLC25A40, SLC25A41, SLC25A42, SLC25A43, SLC25A44, SLC25A45, SLC25A46, SLC25A47, SLC25A48, SLC25A5, SLC25A51, SLC25A52, SLC25A53, SLC25A6, SLC27A1, SLC27A3, SLC35F6, SLC44A1, SLC44A2, SLC8A1, SLC8A3, SLC8B1, SLC9A1, SLC9B2, SLIRP, SLIT3, SMCP, SMDT1, SMIM20, SMURF1, SNAP23, SNCA, SNN, SNPH, SOD1, SOD2, SORD, SOX10, SOX4, SP140, SPATA18, SPATA19, SPATA7, SPG7, SPHK2, SPHKAP, SPIRE1, SPNS1, SQSTM1, SRC, SRI, SSBP1, STAP1, STAR, STARD13, STARD3, STARD7, STAT3, STK11, STOM, STOML2, STPG1, STX17, STXBP1, STYXL1, SUCLA2, SUCLG1, SUCLG2, SULT4A1, SUOX, SUPV3L1, SURF1, SYNE2, SYNJ2BP, TACO1, TAMM41, TARS2, TAT, TCAIM, TCHP, TDRD7, TDRKH, TEFM, TERT, TEX10, TFAM, TFAP2C, TFAP4, TFB1M, TFB2M, TGM2, TH, THEM4, THEM5, THG1L, THOP1, TICAM1, TIMM10, TIMM10B, TIMM13, TIMM17A, TIMM17B, TIMM21, TIMM22, TIMM23, TIMM23B, TIMM44, TIMM50, TIMM8A, TIMM8B, TIMM9, TIMMDC1, TK2, TMBIM6, TMEM102, TMEM11, TMEM126A, TMEM126B, TMEM135, TMEM143, TMEM14A, TMEM14B, TMEM14C, TMEM177, TMEM186, TMEM65, TMEM70, TMEM71, TMEM8B, TMLHE, TMX2, TNFRSF1A, TNRC18, TOMM20, TOMM20L, TOMM22, TOMM34, TOMM40, TOMM40L, TOMM5, TOMM6, TOMM7, TOP1MT, TOP3A, TP53, TP53AIP1, TPPP, TRAF3, TRAF3IP3, TRAK1, TRAK2, TRAP1, TRIAP1, TRIM14, TRIM31, TRIM39, TRIT1, TRMT10A, TRMT10B, TRMT10C, TRMT5, TRMT61B, TRMU, TRNT1, TRPV1, TRUB1, TRUB2, TSFM, TSPO, TST, TTC19, TUFM, TUSC2, TUSC3, TXN2, TXNIP, TXNRD1, TXNRD2, TXNRD3, TYMS, UBA1, UBA52, UBB, UBC, UBIAD1, UCP1, UCP2, UCP3, ULK1, UNG, UQCC1, UQCC2, UQCR10, UQCR11, UQCRB, UQCRC1, UQCRC2, UQCRFS1, UQCRH, UQCRQ, URI1, UROS, USP15, USP30, USP48, VAMP1, VARS2, VASN, VAT1, VDAC1, VDAC2, VDAC3, VHL, VPS13A, VPS13C, VPS35, VRK2, VWA8, WARS2, WASF1, WDR26, WDR81, WDR93, WWOX, XAF1, XPC, XPNPEP3, XRCC3, YARS2, YJEFN3, YKT6, YME1L1, YRDC, ZBTB6, ZDHHC8, ZFYVE1, ZMIZ2, ZNF205, ZNF217

Column: 44161_2023_214_MOESM3_ESM.xlsx-Human_Patient_Samples-Unnamed_12
Genes (75): ACMSD, ACTN3, AFMID, ALDOB, AOX1, ASPDH, BST1, CD38, ENO1, ENPP1, ENPP3, FOXK1, FOXK2, GCK, GPD1, GPD1L, GPD2, HAAO, HK1, HK2, HK3, IDH2, IDO1, IDO2, KMO, KYNU, LDHA, MDH1, MTAP, NADK, NADK2, NADSYN1, NAMPT, NAPRT, NAXD, NAXE, NMNAT1, NMNAT2, NMNAT3, NMRK1, NMRK2, NNMT, NNT, NQO1, NT5C, NT5C1A, NT5C1B, NT5C1B-RDH14, NT5C2, NT5C3A, NT5C3B, NT5E, NT5M, NUDT12, NUDT13, NUDT17, PARP10, PARP16, PARP9, PCK2, PFKL, PFKM, PFKP, PNP, PTGIS, QPRT, SARM1, SLC22A13, SLC25A12, SLC25A17, SLC25A51, SLC25A52, SLC5A8, TIGAR, TP53
